Source: Rummagene, which extracts columns of genes from supplementary tables. Genes are given as human symbols even where the study used another organism, and not in the table's order.

Genes (20): CUX1, SRSF2, TP53, BCOR, JAK2, PHF6, NRAS, WT1, ZRSR2, CSF3R, FLT3, IDH2, ASXL1, SF3B1, TET2, GATA2, GNAS, RUNX1, SETBP1, IDH1
Column: 11523_2024_1054_MOESM1_ESM.pdf-8-Gene_Symbol

Paper: PMC11111564
